Gene lists read by software from the paper's tables and supplementary files (Rummagene). Names were converted to human gene symbols, whatever the organism studied; row order is not kept.

Genes (10): CD68, CPSF4, MYC, PCNA, RPL28, RUNX1, RUNX2, TNF, VEGFA, WDR33
Column: 41598_2019_41140_MOESM1_ESM.docx-0-Gene
Caption: GoTaq qPCR Master Mix containing the relevant forward and reverse primer sets (Supplementary Table **1**)  Supplementary Info

Paper: PMC6423048
